Paper: PMC6182464
Gene lists read by software from the paper's tables and supplementary files (Rummagene). Names were converted to human gene symbols, whatever the organism studied; row order is not kept.

Column: 40264_2018_Article_690.nxml--Feature
Genes (7): ATP5PF, F2, F3, F5, F7, F8, F9
